Paper: PMC9424728
Source: Rummagene, which extracts columns of genes from supplementary tables. Genes are given as human symbols even where the study used another organism, and not in the table's order.

Column: Data_Sheet_1.docx-7-Gene_name
Caption: primers were commercially synthesized (Tsingke Biotechnology, Beijing, China), and the markers are listed in **Supplementary Table 1**  Click here for additional data file
Genes (7): RPL19, RPL29, RPS7, RPL34, RPS3, RPL13, RPS18
